Source: Rummagene, which extracts columns of genes from supplementary tables. Genes are given as human symbols even where the study used another organism, and not in the table's order.

Genes (70): ALDH1A1, ALDH3B2, AQP5, ARC, BST2, CA6, CCL2, CCL20, CITED1, CXCL11, CXCL3, CXCL5, CXCL6, DHRS9, DKK1, DSCAM, EEF1A2, ELF3, ELF5, EPGN, EPSTI1, EXTL1, FBXW10B, FGFBP2, FN1, GLYATL2, GRHL3, HAS2, HSPA6, ICAM1, ID4, IFI35, IL1A, IL1B, IRF1, KRT4, LCE3D, LEP, LY6D, MAOB, MMP9, NEFM, OAS3, OXTR, PI3, PPL, PRSS22, PSG5, PTHLH, ROR1, SAMHD1, SLC47A2, SPRR1A, SPRR2A, SPRR2D, SPX, STAT1, STC1, STEAP4, SYNGR1, TAP1, TCN1, TF, TFPI2, TNFAIP2, TNFRSF10B, TNFRSF10D, TNFRSF11B, TYMP, VIPR1
Column: 12885_2019_Article_6052.nxml--Gene
Caption: between spindle cell MpBCs and all other MpBCs (Benjamini-Hochberg adjusted p < 0.05, Table **3**)  Genes differentially expressed between metaplastic breast cancer subtypesGenes differentially expressed in Mesenchymal vs. all other MpBC typesAQP5IL1AEXTL1TNFRSF11BFGFBP2PSG5CXCL5CA6CCL2IRF1IFI35STAT1TYMPEPSTI1ICAM1OAS3BST2ARCTAP1SAMHD1SYNGR1TNFRSF10BCXCL11STC1Genes differentially expressed in Spindle cell vs. all other MpBC typesSPRR1ASPRR2ASPRR2DCXCL6LY6DKRT4TFPI2NEFMIL1BMAOBFN1LEPMMP9CXCL3HSPA6VIPR1ROR1OXTRTNFRSF10DDKK1Genes differentially expressed in Squamous vs. all other MpBC typesELF5TFHSP90AA4PGLYATL2PI3TCN1EPGNDHRS9SLC47A2DSCAMID4ALDH3B2CITED1EEF1A2CCL20C12orf39STEAP4PPLHAS2LCE3DCDRT1PTHLHPRSS22ALDH1A1TNFAIP2ELF3GRHL3

Genes (335): ABCB1, ACKR3, ACP7, ACTA2, ACTBL2, AEBP1, AGK, AKAP12, AKT1, ALDH1A1, ALDH1A2, ALDH1A3, ALDH3A2, ALDH3B2, ALOXE3, ANKH, ANPEP, APAF1, APBB1, AQP5, ARC, ARHGAP33, ATF3, ATP2B4, AXL, BAD, BAG3, BCL2L11, BEX1, BGN, BHLHA15, BIRC3, BMP6, BOLA3, BRCA1, BRCA2, BST2, C1R, C1S, CA6, CA9, CACYBP, CALML5, CAPN5, CAVIN2, CCL2, CCL20, CCL26, CCN2, CD24, CD248, CD44, CDC20, CDH1, CDH11, CDH2, CDK19, CEACAM1, CELF2, CFH, CHAC1, CITED1, COL1A1, COL1A2, COL3A1, COL5A1, COL5A2, COL6A2, CRELD2, CRIP2, CRISPLD2, CRTAM, CRYAB, CXCL11, CXCL2, CXCL3, CXCL5, CXCL6, CXCL8, CYB5R2, CYRIA, DCLK1, DCN, DDIT3, DDX50, DHRS9, DHX16, DIO3, DIRAS3, DKK1, DNAJA1, DNAJA4, DNAJB1, DNAJB4, DPY19L1, DSCAM, DUSP5, DUSP8, EDN2, EEF1A2, EFEMP1, EFHD1, EFS, EGFR, EGR1, EIF2AK2, ELF3, ELF5, ENPP1, EPGN, EPHA4, EPSTI1, ERBB2, ERBB3, ERCC3, ETV1, EXTL1, F2R, FAM131B, FAM25A, FAT1, FBN1, FBXW10B, FERMT1, FGFBP2, FILIP1L, FKBP4, FLRT2, FN1, FOLR1, FOXM1, FOXQ1, GATM, GCHFR, GIPR, GLYATL2, GPRC5C, GRHL3, HAS2, HBEGF, HERC6, HMOX1, HR, HSP90AA1, HSPA1A, HSPA1B, HSPA4L, HSPA5, HSPA6, HSPA8, HSPB8, HSPD1, HSPE1, HSPH1, HYAL1, ICAM1, ID4, IER2, IER3, IER5, IFI35, IFI6, IFIH1, IFIT1, IFITM1, IGF1R, IGFBP3, IGFBP5, IGFBP6, IGSF3, IL18, IL1A, IL1B, IL33R, IL6, IL7R, INHBA, IRF1, ISG20, ITGB3, JUNB, KLF10, KLF2, KLHL24, KLK6, KRAS, KRT4, KRT81, LANCL1, LBH, LCE1F, LCE3D, LCE3E, LEP, LFNG, LGALS9, LIF, LMOD1, LOX, LRP1, LY6D, MAL, MAOB, MAP3K12, MCAM, MGP, MMP3, MMP9, MT1F, MT1X, MT2A, MTMR14, MX2, MXD1, MXRA5, MYBL2, MYLK, NACAD, NAP1L3, NEFM, NFKB2, NID2, NKD2, NPTX1, NR4A1, NUBP1, OAS3, OXTR, PAEP, PBX1, PCOLCE, PDGFB, PDGFRA, PDIA4, PDK2, PDPN, PHLDB1, PI3, PIK3C2B, PKMYT1, PLAT, PMAIP1, PMP22, PNMA2, PPL, PPP1R3C, PRR9, PRSS22, PSG5, PSRC1, PTGIS, PTHLH, PTPRC, PTX3, RAB31, RAB40B, RAF1, RASD2, REL, RFC3, RIMS3, RND1, ROR1, ROR2, RRM2, S100A7, SALL2, SAMD11, SAMHD1, SAP130, SBSPON, SELENBP1, SERPINB1, SF3A3, SH3BGR, SH3BP2, SHROOM2, SLC26A2, SLC34A2, SLC38A3, SLC47A2, SLC7A8, SNN, SOX10, SPARC, SPINK6, SPON1, SPP1, SPRR1A, SPRR2A, SPRR2D, SPX, STAT1, STC1, STEAP4, STON1, SULF1, SYNGR1, TAGLN3, TAP1, TCF7, TCN1, TENT5B, TF, TFCP2L1, TFPI2, THBS2, THY1, TIMP3, TK1, TLR2, TMCC2, TMEM121, TMT1A, TNFAIP2, TNFAIP3, TNFRSF10B, TNFRSF10D, TNFRSF11B, TYMP, UBB, UBC, ULBP1, UPP1, USP18, USP2, USP39, VIM, VIPR1, VWA1, XAF1, ZFAND2A, ZFP36, ZNF165, ZNF362
Column: 12885_2019_6052_MOESM3_ESM.xlsx-Sheet1-Gene
Caption: of interest relevant to breast cancer were also added to the panel. In total, **3**  Table S2. Custom NanoString panel gene list. (PNG 415 kb) (XLSX 19 kb)

Paper: PMC6727561
